Source: Rummagene, which extracts columns of genes from supplementary tables. Genes are given as human symbols even where the study used another organism, and not in the table's order.

Genes (7): ICAM1, IFNA5, OASL, NOS3, IFNB1, SELE, GAPDH
Column: 41467_2022_34433_MOESM5_ESM.xlsx-qPCR_primer_human-Unnamed_0
Caption: Complementary DNA was synthesized using the RevertAid first-strand cDNA synthesis kit (Thermo Fisher Scientific, K16**2**)  Supplementary Data 2

Paper: PMC9636244
